Paper: PMC8748454
Gene lists read by software from the paper's tables and supplementary files (Rummagene). Names were converted to human gene symbols, whatever the organism studied; row order is not kept.

Column: 41420_2021_811_MOESM1_ESM.docx-0-Gene_Name
Caption: cluster according to cell type rather than according to drug (Fig. 2A; Supplementary Figure **1A**)  Supplementary Material
Genes (7): RUNX1 EGR2 SPI1 JUN CEBPA GATA2 EGR1
